Paper: PMC8456091
Gene lists read by software from the paper's tables and supplementary files (Rummagene). Names were converted to human gene symbols, whatever the organism studied; row order is not kept.

Column: fonc-11-682917.nxml--GENETIC_ID; fonc-11-682917.nxml--GENE_SYMBLE
Caption: a role in the growth, migration, and degranulation of mast cells, as listed in **Table 1**  Differentially Expressed Genes Associated with Mast CellLYNSYKLATDAG1STIM1CYP26B1CAPGKCNN4VAMP8LIFLIFRIL1BEHFAKT3ZEB2PDGFRACXCL12PRKAR2BIL3RAIL2RB
Genes (20): AKT3 CAPG CXCL12 CYP26B1 DAG1 EHF IL1B IL2RB IL3RA KCNN4 LAT LIF LIFR LYN PDGFRA PRKAR2B STIM1 SYK VAMP8 ZEB2

Column: DataSheet_1.docx-3-GENETIC_ID
Caption: three cases of serous ovarian tumors. The information of patients are given in the **Supplementary Table 1**  Click here for additional data file
Genes (18): C7 CCN5 CD24 CLDN3 CLDN4 DLK1 FOLR1 GSTM5 KRT7 LIF MSLN PLA2G2A PROK1 S100A1 SLPI STAR WFDC2 WFIKKN2

Column: DataSheet_1.docx-3-GENE_SYMBLE
Caption: three cases of serous ovarian tumors. The information of patients are given in the **Supplementary Table 1**  Click here for additional data file
Genes (18): C7 CCN5 CD24 CLDN3 CLDN4 DLK1 FOLR1 GSTM5 KRT7 LCN2 MSLN PLA2G2A PROK1 S100A1 SLPI STAR WFDC2 WFIKKN2
